Paper: PMC4237278
Gene lists read by software from the paper's tables and supplementary files (Rummagene). Names were converted to human gene symbols, whatever the organism studied; row order is not kept.

Column: v1.xml-TABLE_I-Gene
Genes (10): EPHB2, NKX2-5, CDH1, IGF2, RASSF1, TIMP3, CDH13, GSTP1, BRCA1, SPARC
